Paper: PMC5517520 (part 26 of 64)
Source: Rummagene, which extracts columns of genes from supplementary tables. Genes are given as human symbols even where the study used another organism, and not in the table's order.

Column: 41598_2017_5960_MOESM5_ESM.xlsx-Supplementary_Table_5-Unnamed_195
Caption: (PKSP) search to identify novel putative substrates of these kinases. The resulting search produced 1234**5**  Supplementary Table 5
Genes (771): MATR3, C1orf226, CHERP, GEMIN5, DES, DOCK4, C2orf81, OR51G2, H2BC21, WNK1, HEATR6, ZW10, RAB40AL, ARHGAP44, OGFOD3, SERTAD1, GPR148, IMMP1L, EMSY, TANC2, NR2F1, KIF27, SYNGR3, MAGEA10, SCRIB, GPR153, DUX1, CEP290, BDP1, ZNF438, SIX5, CEP162, KANSL1L, VWA5A, SDAD1, TMEM225, SORBS1, ANKRD31, RBM20, VIM, SENP1, MFRP, RBP1, MAPK15, MRPL37, PTPRN, TMF1, SIGLEC10, CUL2, MYO15A, EPHA2, BTBD3, ATP1A2, KTI12, MCF2L, ARPP19, LRP1, SIDT2, PALB2, TCF12, ATM, TOPBP1, CUX1, MAGEA3, NFKBIZ, SP4, NOP9, RETREG2, KDM5D, RNF150, AP2M1, TSC2, USP24, B3GAT3, KDM3A, ZDHHC16, ARHGEF10, PNKD, ATXN7, TICRR, RASSF7, NLRC5, HMCN2, PTCH1, GBX2, BRCA2, YY1AP1, ABCA2, SPATA1, SLC22A3, DHX32, INA, IARS2, GP2, MED26, NPC1, DLG4, APOF, PRRC1, LRBA, ATP8A1, MYOM1, CCDC180, ADAMTS2, GMEB2, GOLGA3, MUC16, SMPD3, FRAS1, PTGER4, MAP2K2, SRSF11, PGLYRP2, DMD, ADNP, EIF4ENIF1, RAB40A, SREBF1, FAT4, SV2B, NFATC1, OR8I2, NCAM2, CRNKL1, MAP3K9, ATP2C1, ANKRD12, UNKL, FRMPD1, TWF1, SSTR2, SYT16, IFT46, QRICH2, OR1K1, GRM1, MLLT10, MUC4, FGFR2, ZNF517, CABIN1, XYLT1, ABCA6, SLC2A4RG, SNX25, GON4L, SFXN2, C1orf167, CORO7-PAM16, PKNOX2, CHID1, MUC3A, DDT, OSBPL5, BRSK2, SHANK1, BAP1, DENND2A, AGAP3, MAP1S, VSIG10, CUBN, OLFM3, MAP3K13, ARHGAP11A, FCGBP, ATP1A4, OR5F1, AKIRIN1, DDTL, ADGRV1, PIKFYVE, H2BC18, ADAMTS19, DPY19L1, CLRN3, KLHL31, TLR3, TOGARAM1, PPFIA1, ARHGEF19, SCNN1G, UBAP2, DNAH10, ZNF740, NEK11, SYT17, KCTD19, PCDHB3, CDH4, NEO1, USP28, TJP2, CDHR3, SMC6, MALRD1, HEATR5B, SEC23IP, EIF4A3, WDR87, CD300C, FSIP2, SPTBN5, ENHO, POC5, TXNRD2, QPCTL, HIC2, CEP170, ATP7A, ATP4A, DUOXA2, CHDH, RSPH10B, MRPL2, TMEM221, H2BC9, SLC35D3, ZFP36, TRIM67, TCOF1, CFAP53, ANKRD11, MTMR3, CIC, GFRA4, FBXO33, PTPRQ, BORA, ARHGAP29, ELOVL1, BCL9, BCO2, TNR, TAOK1, SLC4A7, AP3S1, RNF19A, OXTR, TXNL4B, CCNC, NME3, TACC3, KCNH7, EPHB6, AKAP11, CCDC70, ROBO3, TSC22D1, SLC18A2, EXOC3L4, MAP1A, CTTNBP2, CALHM2, SI, CCR10, H2BC17, LATS2, PATJ, NRIP1, SLC22A9, SETX, MGA, H2BC13, PRB1, DEPDC7, MTOR, BOD1L1, ZDBF2, DRC11L, KRT77, PREPL, MUC6, NPHP1, FNDC1, FGD5, SYTL5, TPM2, PRDM16, TRA2A, JAK1, GAB3, AGPAT5, UPK3A, SUPT6H, CPEB4, VSIG10L, TBC1D17, MS4A3, USP42, MSH6, EFCAB3, TBX3, MIER3, RIOK2, MUC2, MPC1L, MASTL, SKIC3, OR2B3, ZNF644, KIF20A, ZNF709, BRSK1, BRCA1, MUC12, LGI2, RNF168, NECTIN1, ANAPC1, DUSP16, COL26A1, AGPAT2, PCDHB11, CNTNAP2, MAML1, FOXD1, CCR8, NEURL4, NWD1, INF2, CPEB3, TCF7L2, PPFIA3, RNF146, SMYD4, BCLAF1, XKR5, ARPC5L, FCMR, DCLK2, TAOK2, GALR1, SMG1, AREG, KRT74, KIF20B, TDRD5, HID1, USP15, TMEM102, THSD7B, KLC1, SWI5, MCM3, CORO7, CDC42BPA, ALDH3A1, CLASP1, URGCP, NSFL1C, LEPR, PDE12, RALGAPA1, ERG, LYSMD3, UBALD1, ATP1A1, DAG1, RC3H1, DOCK1, ZNF592, SNX15, TFAP4, MROH8, BSCL2, AMOT, PCDHB4, RAD54L2, PCDHA4, INPP5J, KIAA1549, KIAA1671, OR1J2, DGKH, YTHDC2, POLH, MPDZ, DCP1B, SH3KBP1, CD3D, RNF111, MAST1, NPHP3, MYCT1, KCND3, PCDHGA11, OR8U1, STX5, EMC3, PRUNE1, FHDC1, NAV2, FUZ, EPHX1, TNRC6C, BEST4, MSRB1, OR6J1, ATP1A3, TTC31, TMEM131, AHCTF1, TRIM71, FAM91A1, EVPL, ATP6AP2, FASTK, DUX3, MAP4K3, H2BC5, KIF14, PCDHA3, MED24, UTP23, ANKMY1, PRDM11, SNX19, CCDC22, OR51S1, PTPRZ1, CR1, NPAS1, DNAH17, GLMN, CEP164, ZNF845, RPL31, DYSF, PAK1IP1, ALG13, AQP9, HENMT1, DNAH7, PRRT1, PHC3, DOCK8, HECTD4, HPN, IGSF3, PCYOX1L, UBE3B, DIDO1, ALPK2, IRF2, ADGRF4, WDR81, DCC, THSD7A, SETD2, CPLANE1, ERBB4, GATA5, DUX5, MAF1, SYT14, TRMT2B, HAUS6, LMLN, DPY19L2, ZMIZ1, TAB3, FTSJ3, RSPH10B2, CCDC141, KIFC1, LRIT3, SHANK3, CDC42BPB, PRTG, NNT, SOBP, USP32, SPNS1, JAKMIP3, PLXNB3, RPGR, SLC4A5, GALC, H2BC26, OR5D14, APEH, CD300A, URB1, VCAN, TFE3, DAGLA, FN1, PHF2, BTAF1, NEUROG1, TBL1XR1, PCSK5, NFAT5, TTC6, KBTBD11, TDRD15, ANKFY1, MMRN2, ADPRHL1, TMEM209, ASIC5, SEC16B, PDPK1, TMT1B, SLCO3A1, CNNM2, LAMA5, GAA, ZBTB46, FAM135A, FOLR1, SZT2, COQ7, PTGFRN, TRIM37, H2BC12, PCDHB12, NRG1, MYO7A, FANCG, UTP25, VSTM2A, NR4A1, SMAD7, BICRA, RASAL1, AIM2, RICTOR, LAYN, AKAP1, E2F7, NHS, STXBP3, COPG2, MUC5B, PDHA1, ACSM1, REM2, GRM6, ALDH1A3, ADAMTS7, NMU, DOP1A, MUC1, SLX4, HYI, USP6, RIMS1, VPS13B, PRRC2B, CHODL, OC90, IGSF10, CFAP221, RAB40B, NF1, FLNC, USP8, CHRNA7, BCAS3, CDH23, IRS2, AGFG2, TMEM108, IGFN1, BAZ2A, SALL4, SH2B1, OR5T2, ISL1, MACF1, SBNO1, TNS4, ATP12A, ESR2, GRM8, EP400, VWA5B2, PSD, PCID2, TMEM273, FBXO16, SRRM1, LRP1B, RCC1L, TMEM132E, ASCL2, AKAP8, SIRPA, PPRC1, MYBPC1, WDR35, AMER1, SEMA4B, TTN, ZNF648, ITIH6, GGT7, SERAC1, AOC3, TNRC18, AP3S2, H2BC11, HELZ, CTPS1, TNPO1, SHC1, RAPH1, CDT1, SH3GL1, SOWAHA, ACSS3, ESS2, CDC42BPG, SH2B3, ADGRF3, RNF121, ZFPM1, GALNT5, CLEC10A, TRPM6, ATP7B, NCOA1, JPH1, SUCNR1, RXRA, MYCBP2, H2BC15, ZNF195, KBTBD12, ZNF692, POLI, FHAD1, SIRPB1, NFATC3, POU6F1, MED6, MIDN, KMT2A, LRRFIP1, KIAA1217, HUWE1, TLN2, LIPE, INPP5D, KRT12, ALS2, LSM14B, MEOX1, FCHO1, SLC35D4, OR8U8, PHC1, TM9SF1, ECI1, CDK5RAP2, CREB5, CECR2, H2BC3, COG2, EPHA3, LTBP3, HSPG2, PKD2, SKIL, OXGR1, WDHD1, ITGAD, CD19, PCDHGB7, GATAD2A, OR2M7, CEP95, ABTB3, ATG2A, H2BC14, PLEKHG1, RAB40C, HDAC11, ARMC2, TACC1, BOC, AK9, BAIAP2L2, IPO5, SCLT1, PPP1R16B, ARPIN-AP3S2, NOBOX, PTGER1, H2BC12L, TMEM214, FHIP1B, AGGF1, TMEM132D, MTM1, PDZD2, CDH17, SNPH, CREB3L1, KCNQ5, PIGQ, SNX21, C12orf56, COQ8B, NAV3, NFRKB, SNX29, ZHX1, C16orf82, TMEM132A, DNAAF8, MYBL1, ZNF527, VAT1, BCAS1, CELF6, CYB5R1, GAPVD1, TNPO2, NR2F2, TERT, PGM2, RPN2, TLN1, TEX15, C12orf43, ABCC9, RBM14, ZNF28, ZNF468, MBL2, PTPN23, IRAG2, TIAM2, MUC5AC, CROT, BTRC, ASTN2, OR2AJ1, PITPNM2, SMTNL1, C1orf87, SGSH, CLIP1, AQP5, AHDC1, MROH5, CBY2, ZNF44, OTX1, HNRNPLL, SFXN4, GATAD2B, OR52K2, MYRIP, SCN8A, VBP1, SOWAHD, SLC12A7, ICE2, ZNF233, ADGRG1, MLIP, RGS3, MAP2K1, LRRC14B, ZNF860, FAHD1, KMT2D

Column: 41598_2017_5960_MOESM5_ESM.xlsx-Supplementary_Table_5-Unnamed_196
Caption: (PKSP) search to identify novel putative substrates of these kinases. The resulting search produced 1234**5**  Supplementary Table 5
Genes (26): MYO1E, SPTBN5, RTL6, LTBP3, SLC35E3, SKIDA1, MUC16, CT55, DVL3, CNTROB, CACNA2D3, IGHMBP2, TUBB8, B4GALT1, STK16, GRB7, ACOT7, AAK1, DRG1, FAM216B, COX11, COL18A1, MYO15B, SACK1C, AFF2, BMP2K

Column: 41598_2017_5960_MOESM5_ESM.xlsx-Supplementary_Table_5-Unnamed_197
Caption: (PKSP) search to identify novel putative substrates of these kinases. The resulting search produced 1234**5**  Supplementary Table 5
Genes (37): ZNF570, P2RX3, ZMYM6, MROH8, EMSY, ZFP36L2, FBXW2, MFGE8, CDC42BPA, LIMK1, CCND1, RAD18, KLF12, DDAH2, WDR87, RAI1, SPHKAP, PROSER1, LPAR4, ZNF423, CDC42BPB, H1-8, CES3, LAMA3, DMXL2, NBEAL2, CYB5R2, SLC8B1, MYL9, MYL12B, NFASC, SLC67A2, MYL12A, YTHDF1, MUC19, CDC42BPG, LIMK2

Column: 41598_2017_5960_MOESM5_ESM.xlsx-Supplementary_Table_5-Unnamed_198
Caption: (PKSP) search to identify novel putative substrates of these kinases. The resulting search produced 1234**5**  Supplementary Table 5
Genes (63): TRIM29, SRSF4, TLE2, DDX51, PTPRE, ELMO2, NHSL1, H3-4, LMOD2, ATF1, RELA, PDE4D, GSE1, CCDC39, PKHD1, DNAJB2, CDH22, PARD3B, BOD1L1, H3-3A, INTS2, MSANTD1, PNMA5, H3-3B, CA4, MYBBP1A, TMEM179, H3C1, DIO2, CREM, OTUD7A, ARHGAP32, PRB1, MUC22, PHF19, ECHDC1, BCAN, SRSF2, H3-5, TDO2, ENTREP2, CREB1, RERGL, KMT2E, ACACB, SDK2, GIT2, APC2, SDK1, RPS6KL1, H3C15, CCNL2, KLF4, SRRM1, KANSL1, SPEN, TRIM28, H3-7, CDKL5, PHF3, CDC42BPA, SEC31A, INPP5J

Column: 41598_2017_5960_MOESM5_ESM.xlsx-Supplementary_Table_5-Unnamed_199
Caption: (PKSP) search to identify novel putative substrates of these kinases. The resulting search produced 1234**5**  Supplementary Table 5
Genes (23): H3-3B, ANKRD36, CELF4, H3-7, NASP, H3-5, RELA, MED14, H3-3A, CCDC158, H3C15, ADCY5, RPS6KA4, MUC19, H3-4, KIAA0825, RTL9, CREM, CREB1, H3C1, EFCAB12, RYR1, LARP1B

Column: 41598_2017_5960_MOESM5_ESM.xlsx-Supplementary_Table_5-Unnamed_200
Caption: (PKSP) search to identify novel putative substrates of these kinases. The resulting search produced 1234**5**  Supplementary Table 5
Genes (2075): FAM13C, OSM, USP17L15, GIMAP6, FTMT, ADAMTSL3, MRPS11, PROSER1, RNF139, MAL2, TRABD2B, ADGRG7, TMEM236, NUFIP2, PROSER2, PPP1R14D, STARD9, OR14J1, IP6K1, ARHGAP35, LSMEM2, GABRB2, ABCC10, MNMIP1, SPATA22, ATP6V0D1, SALL4, USP17L20, NOMO3, IZUMO4, DST, LRIG3, FRY, LACC1, MACROH2A1, MRS2, PRDX2, MRPL35, SLC6A5, SORBS1, MCIDAS, SLC2A14, SECISBP2L, ADRA1A, MED16, IGFALS, TLN1, MLIP, AKR1B1, TMF1, OAZ3, NSUN6, GALNT18, GPBAR1, MALRD1, PPP6R3, TOR1AIP2, PHACTR2, GRIN2D, TRPV4, CHPF2, MEX3B, KDELR3, CACNA1G, SLC22A13, SPAG8, CFAP46, CILP, BNC2, TRPM1, SYT8, IL13RA1, FRS2, CCDC166, OR51G1, HSPB7, TAF1C, IL18RAP, GPR153, DOCK6, MYCBP2, UNC13A, DNAH6, HTRA1, CAT, PIKFYVE, ARHGAP17, HAO1, FOXP3, SAGE1, ZNF652, TRAF3, YEATS2, FAM20C, SALL1, UBR4, GALM, DOCK5, ADAM29, PATJ, ZFHX3, GCSH, SRRM3, TEX29, C2orf42, KCNK13, FASTKD4, LRRC9, PRICKLE2, CALD1, PTBP3, ARHGEF7, MMP9, PRRG3, SLC49A3, ATN1, SBK1, MYO18A, ZNF585A, MN1, DUOX1, EPPK1, POU2AF2, BECN1, USP17L19, VXN, SLC30A3, DOCK3, MLX, ZFP62, CHD6, PCNX4, USP17L13, AFF3, GREB1L, KTI12, GALNT12, SHANK3, BZW2, SYCP3, ZNF484, EGF, ZNF439, MAGI1, TMEM116, SYTL4, RAD21, MAPKBP1, PITPNB, CAPN15, INTS5, TENT2, PDZD2, KCNQ2, COL13A1, PPP1R3F, APOBEC3C, CITED4, PROZ, MUC16, LIMA1, SERPINB12, NDNF, NOMO2, CCNF, PCDH8, FOXO3, SLTM, DNAH8, PEX1, XYLT2, PSD2, CFAP184, GIMAP1-GIMAP5, ANKRD28, PI4KA, CRYBG3, APOBEC3F, ALS2CL, NIPAL2, ASXL3, ZNF41, KMT2C, CDH8, NOL4L, ADRM1, FOXN3, AAK1, HOMER2, YME1L1, LENG8, MTSS2, MAGI2, CCDC7, TPBGL, KCNAB3, GRIA2, INPP5J, EYA4, SLC7A1, CPD, KLK14, TNRC18, WHAMM, TGFBRAP1, JARID2, PDGFD, HDAC5, SNED1, BFSP2, FZD4, OR4D9, DHTKD1, LMBR1L, DGKI, WRNIP1, HSPA4, TENM1, HEXA, COL18A1, POLE, CACNA1F, AFM, INTS2, PLEKHM2, EPHA6, ANKEF1, RRM2, PCIF1, DNAH17, GAK, SHKBP1, CDK13, PTPN21, ADGRF5, TPRN, MS4A18, PLK3, SPART, MTRR, LRIT1, MYRIP, ARFGAP1, HOXD1, MAN1A1, CD8B2, LENG9, RALGAPA2, DNAH2, TMEM175, OSBPL3, RTL9, TSPAN15, CENPH, HIRIP3, WDR62, TRIM46, NMT2, KIAA1328, SLC9D1, FATE1, FBF1, SATB1, ESPL1, CPZ, ACAT1, PHKA2, RCSD1, MDN1, GPATCH1, GRIA4, FBXW7, ATP6V0C, LCTL, NUTM1, PTPN18, THAP6, ZPLD1, PCSK7, ALDOC, FLOT2, PCDHA9, MRTFB, SRP14, SVOPL, FOXF1, CFAP43, TOM1, ANKHD1, COL6A1, GSPT2, CBFA2T3, TTLL11, IGF1R, CHRNA9, ZNF350, HRH1, FKBP15, KMT2A, POGZ, PBX3, MRPL52, GRXCR1, GTF3C1, PFKFB3, SIK3, SDK1, PPP1R26, PRDM13, FTCD, USP6, CNTNAP3, NSUN2, HDHD2, PARL, TMPRSS13, PPP1R3G, CD8B, DIP2B, FAM86B2, SLC39A12, EDA2R, HES6, SIAH2, SHC2, WASHC3, EFCAB13, SNCAIP, LRRC49, ST6GALNAC3, NIBAN3, PAPOLA, TMEM106A, UBR5, SLC1A5, AFG2A, BOD1L1, KAT6A, SEC24B, HK1, MARF1, KCND1, TREML1, TWNK, MAST4, GPATCH8, NDUFA9, SH3PXD2A, OR52L1, MXRA5, KIAA1958, SHISA8, POLR2M, BICD1, SCN11A, MPHOSPH9, RSPH6A, CHD7, BLTP3B, NARS2, ELOA, ARFIP2, C12orf56, SPEG, WNK1, LRBA, RTTN, HUWE1, DIS3L, TENT4A, CFAP52, SMC3, PSMC6, DR1, ARL2, TMEM52, MYO5B, ALMS1, FREM3, POLG, PPP2R5A, MAP1S, POM121C, DMXL1, SPINK2, EPM2A, FNDC3B, RAB11FIP1, TUBG1, IPO9, TARM1, ABCA8, ELF4, ZNF606, PALM3, TPRX1, EMILIN2, CNTRL, OR51L1, RHOC, BBC3, NSD1, RELL2, PTPRB, GALNT17, FAM135A, GRAMD1A, ERVFRD-1, EBF2, PLCB3, KCNA7, MT-CO1, ORC4, SCAF4, PCDHA3, PLXNA2, TTLL9, ZFR2, FCHSD1, AKR1D1, XIRP1, PLPP7, ABTB3, CRIPTO3, CLINT1, CCDC13, RPP38, RASA4, REV1, DIAPH1, CEP43, ADAM7, FOXO4, NECAP1, AFMID, RPS24, KNSTRN, MPEG1, YY2, GOLGA5, EML2, RICTOR, CHIT1, ARHGEF1, ZNF469, ADNP2, SUN2, ANKHD1-EIF4EBP3, VAV3, LRRC7, CTRC, TMEM201, HLA-DRB4, SLC6A1, METTL22, CNNM2, PSRC1, ADAMTS15, TRPM2, SLC25A17, TTC34, GAB4, CTNNA2, XPOT, VWA3B, SYNM, IGF2BP3, YWHAE, ATXN2, SLC22A5, POU3F1, FBXL14, MAGED2, ANKRD36, SLC2A5, TAF6L, CACHD1, NUP88, MCM5, ITGAM, ARPC5L, QSOX2, ADAR, TOP3A, EPS15L1, GRIK5, ZFP36L1, ARMC6, FRRS1L, OR5C1, BEND5, RCOR2, SLC8B1, NECAB3, MUC2, MORC1, IRX6, MAPRE3, ARHGEF10L, CNTNAP3B, AHNAK2, OGFOD3, ARHGAP21, MEX3A, EGFL8, ZNF341, TRIM39, KCNJ8, C7orf25, TJP1, MICAL3, NPTX2, TOP2B, NLRP7, CGNL1, MMS22L, FASN, TNFRSF11B, IL17RC, OSBP, IGFBP3, A2ML1, SEC14L1, TNNI3, SHROOM4, GRIA1, USP54, KIAA1210, TSC2, DNM3, CATSPERG, MRE11, GRID2, SYNE2, LY75, DZIP1, STAB2, GIMAP5, RNF146, NECTIN3, TCEA3, HIVEP1, TESC, TENM4, LLGL1, ZNF516, DRG2, PLA2G4F, WDR87, MCL1, CAPN14, CSTF2, NAV3, EML3, BSCL2, LIG1, ARHGEF40, MATN4, KIF6, TCF3, NOL4, DDX28, LCK, SMC4, PRRC2B, STRN3, EZHIP, ATXN1, LYL1, WEE2, MSS51, IL17C, ANKAR, GRIPAP1, ESYT2, CTPS2, GIGYF2, BDP1, ZNF541, SLC4A3, BRAF, KCNU1, FAM217B, TMC4, SLC23A1, ZNF268, NLRP6, GPR15, MIB2, ST6GALNAC6, ANK2, JMJD6, ELMOD3, CIRSR, USP40, NCAPD3, PGM5, ZFYVE16, UBQLN3, NRG2, PRP4K, UNC13B, AKAP11, DIO2, DNAJB11, ATP11A, P4HA2, FOXO6, SCN10A, NSMF, RIMS2, PARD6A, MECP2, REPIN1, CRY1, ACTL9, ZNF585B, MAPK8IP3, ABCA13, FOXN4, MAST2, ZNF292, RDH14, PLA1A, RGL3, KLF2, C20orf96, LRCH4, NRAP, CHTF18, ZNF300, THBD, CYB5D2, C7, SLC46A3, EDRF1, KANSL1, CES5A, NOTCH3, ALPK3, POLA1, MAP3K10, NAALADL1, ABCB7, CEP290, GSR, PRKG1, DAO, RASAL2, TPMT, ZNF646, LGI4, RXFP3, PAX6, MED13, CFAP44, RPP21, CRYBB1, DEFB132, MGA, RET, CYFIP2, FANCM, NEUROD6, HERC1, ENPEP, RAF1, CBL, TTLL7, UNC5C, FBLN2, SHOC1, SMCO1, PLEC, RSF1, ATP10D, PTRH1, TTC28, AMOTL2, PHF24, DNAAF5, CAMTA2, SEM1, TUBA1C, ARHGAP8, NUP210, EXD2, HPS6, EMCN, STEAP2, IL17RE, FCGBP, DAND5, MAPK8IP2, PUM3, FDFT1, HOXD9, CR1, URB1, RDH13, GAB1, MAB21L4, FARSA, ARHGEF5, CEP350, CCDC8, USP31, UNC80, SLC22A1, TYW1B, STEAP4, AP4M1, CEACAM6, ZPBP, ARHGAP45, ZNF358, ABCC12, ADGRA2, SPOCK1, LMNTD2, DCST2, FBXL3, MRGPRX4, CMTR1, SYN3, ZNF746, ITGAE, INTS3, ASB11, PIK3C2A, LRRC3C, SLC9A5, CSPP1, EEF1D, DMBT1, IRF3, LAMA3, MTMR11, NCKAP5L, TONSL, FIGN, PBX1, TOX4, PRDM1, SLIT3, CNTNAP5, SLC4A1AP, FAT2, ARAP3, TACC2, MUC5AC, LTBP4, FIGLA, SCG2, ITIH6, ROS1, USP17L11, USP5, CCM2L, ACACA, CCSER2, VCAN, POLR3D, LAMA2, TMEM26, PCDH1, PRKD3, GABRA1, ZNF106, PIF1, LRP10, MBD6, CPT1A, MARS2, USP19, PDE3A, OR3A2, CBX8, HELQ, AFAP1L1, RNF38, ZNF284, HSPA13, DCUN1D4, FOXH1, CDC27, TTC31, ZBTB1, SEMA6A, BRD8, PCNX3, RAB3GAP1, NT5C3A, BRWD1, PRKAA2, NOL6, FCSK, AHR, SEC31B, MRTFA, GIMAP1, MCHR2, OR5H15, VAT1L, RAI1, KCNH8, MIDEAS, KAT6B, SBF2, PDE3B, ZBTB9, THEM5, SYDE1, HCFC1, LMF1, DZANK1, SUMF2, CEP250, HSPG2, CDK5RAP3, SORT1, MYO1G, SLC12A1, SCRN1, GPR137B, FBXO42, NPHS1, HDIP1, THYN1, GDF10, ZNF483, RNASEH2C, MAT2A, ZNF222, KDM4C, AARS1, SHANK1, RP1L1, CUBN, NPNT, KREMEN2, STRN4, BEGAIN, PLXNB1, MIS18BP1, SLC67A1, PHC1, PRMT9, KLF1, GABRB1, HECTD1, EEPD1, ANO8, PPT2, MRPL38, KRT77, TMEM132D, AXIN1, PDE11A, HEXD, ST3GAL4, DRC8, HCRTR1, DRD4, RAB44, PGPEP1, OR51I1, GSDMD, RRAS, ACSL6, TUBG2, KCNE5, NADK, CNOT1, HERC2, NEB, NDUFS3, BRICD5, FOXJ2, ZNRF3, LRP4, PTTG1, PPP4R4, ERAP2, MYLK, PLXNB3, TRIM39-RPP21, DDHD2, SLC30A4, YIPF6, VSTM4, DHH, ITGA9, SF3B1, HLA-DRB1, CCDC196, PXN, UMOD, MGAM, DMRTA2, GPRIN2, PDS5B, CDK15, ARHGAP22, MROH1, PCDHGB2, DDX39A, MAFB, YJU2B, TNIK, CYP2S1, BICD2, CDC42BPB, HDAC4, MAP6D1, APBB1IP, SOX10, FBXO11, PTGR2, PSMD12, BRSK2, PRDM16, CACNA1I, PMVK, RNF213, TTN, LARS1, GAS1, MCC, PPP1R42, RING1, ADGRF3, SAMD11, LUM, KCNH1, NDUFAF6, SNPH, MKI67, MIB1, TAPBPL, SHANK2, OR4D6, PHACTR1, NXPH3, BAHD1, SPATA31H1, FYTTD1, ACSM1, TLR9, PITRM1, KIF13B, CDIN1, MYO3A, NOMO1, CNTNAP4, GRM7, AKAP1, ACCS, PIP4P2, ADAM19, OR6B1, PAQR6, CPLANE1, AGAP2, TM2D1, AGTR1, CEACAM1, TRAPPC9, LSP1, GABRA5, GIMAP8, INSYN1, MEI1, EDNRA, GTPBP3, ARHGAP12, CLN8, UBOX5, DENND3, USP11, MIEF1, RGS12, PPFIA1, NIT2, EFS, DCC, LRRC1, KIF1A, MED13L, KDM5A, HIVEP3, KIF3C, VCP, BUD13, BCKDHA, CYTIP, WNK4, ST8SIA2, CMTM3, SLC12A6, TM9SF1, STK10, PARVA, RUBCNL, DNAL1, C8orf58, MMP20, RAPGEF2, PKP3, GPC2, ATG4D, EYA3, CFAP69, GNRHR, SYDE2, SLC12A9, OR3A1, EIF4G3, AGGF1, PPP1R37, PIP5K1B, RECQL5, SHROOM3, GARIN5A, KICS2, ZNF608, MPL, TECRL, LRP11, PTPRZ1, APBA3, GEMIN5, QRICH2, ZNF532, CAP1, SYCP2, BSN, EIF4ENIF1, TMEM132C, IRAG2, TLR5, CPNE3, SLC2A7, TIAM2, TBX19, ITFG1, FAM81A, TRIM72, KLRD1, IL12RB1, FRYL, DNAJA3, SPATA31D1, DGUOK, OR51S1, ATP6V1F, ESPN, RUNX1T1, OGA, TP63, CEP68, MLH1, SUFU, CROCC, IAPP, GPR161, PLXNA1, IDS, TRIL, ZNF225, KCNH3, FMNL3, ARSA, SEC31A, UNC5B, PRPF3, KCNK17, DCAF6, CCNT2, CDKL1, BRAP, DVL1, SLC2A3, SH2D5, TTR, SSUH2, SMPD4, LTBR, KIF18B, SMG7, RB1CC1, UBXN6, A2M, EFCAB14, CUL3, CABIN1, SMG8, USP2, TRPC4AP, ITPRID2, PLEKHG3, UNK, TYW1, PPP4R3A, APC2, USP17L26, CLASRP, PGLYRP2, CSGALNACT2, CFAP47, ARMCX4, LIPG, ACVR1, MYH13, PBX4, LZTS3, PCDHB4, C2CD2, ACBD6, MSH2, NGDN, ATR, EPAS1, SRSF12, DENND4A, FAM135B, DMP1, PRX, CSMD1, RPS6KC1, DTYMK, MBTD1, FKTN, KLHL21, MLXIPL, PTPN13, NOP2, BMPR2, IGSF10, NUAK1, BCL9, DOCK7, COL4A4, ADAM33, ZHX1, SATL1, RETSAT, ASPDH, PCDHA2, MKKS, COMMD3, TCHHL1, PLEKHB1, NAT9, NCK1, RBPJL, VWA5B1, FN1, CLUH, ELF3, TOX3, UTS2B, PPFIA3, TTC3, TEX14, FOXQ1, ECSIT, SUN1, OR51I2, EPN2, MTMR10, RELN, HSPH1, KMT2B, ATXN2L, ECPAS, GPR149, RPF2, ACADS, GUCY2F, TUBGCP3, CEACAM20, ASIC4, USP17L24, OR3A3, HBS1L, CDC42BPG, USP8, FBXO32, CDH18, INO80D, PCDHA11, FZD5, IARS1, AGPS, MINDY1, IGF2BP2, SNX18, USP1, RINT1, MTFP1, H1-10, KCNC2, NME4, PARPBP, PSMC5, CHEK1, PPP1R36, FLT4, PTPRD, FOXN2, ATAD2B, BRME1, PNISR, FBXW10, PDZD11, MGAM2, TICRR, BCORL1, NCOA6, LMTK1, MLLT3, LUZP1, EIF3F, SLC7A6, KCNN1, MAP3K19, RBM17, KIF16B, MPDZ, IDUA, AP3B2, FBLN1, ARSK, FAM174B, SYNJ2, RBM46, EFHC1, TPR, ATP6V0D2, RASL11A, FAM124A, USP17L18, ZNF446, SLC22A10, RIMS4, LRTM2, UNC45B, INO80B, TSN, RPGRIP1, NUP214, GEMIN4, SIRAL2, NOXRED1, RPL37A, CARMIL3, CUL9, DIP2C, ZNF282, CDHR5, ACSL1, MYO7A, DPY19L2, IP6K3, RAI14, VAX2, MTMR1, PCDHA7, EIF4H, BMP6, TNRC6B, NUP188, COPS7A, DRC11L, ADGRG6, LMOD1, CACNA2D1, DDX46, MSH5, HIVEP2, PUSL1, ACAN, FEZ2, RNF17, HMGXB3, TTC6, SRL, ALPK1, FAM234A, SYT6, DBT, BRF1, ANO6, MTBP, CCNB2, SYNPO2, SLC45A1, KIF7, PDGFRB, NFKB1, RUNX2, NRDE2, ANKLE1, PCNX2, MYH7, PALB2, NSUN4, CD22, FBRSL1, NOD2, DDB2, INPP5E, LRRC14, C19orf44, BHLHA9, ADGRG5, PPP1R13L, LCT, FAM170A, MAP1A, SLC6A6, ARHGAP18, WSB1, TYRO3, ZNF638, UBR3, VPS50, UTP20, DIAPH2, FUBP1, LMX1A, CABP1, GEN1, AKAP12, TRIM75, NWD1, ERBB2, LAMP2, WDPCP, PAXIP1, OSBPL10, MEI4, TRPM7, TRANK1, ASTL, GAREM1, KHDRBS1, WDR48, LRTOMT, MRPL49, PCDH10, RIN1, CACNA1A, AATF, LRIF1, MIX23, PAPLN, MAP3K9, SLC12A3, NUDT13, CETN3, PABPN1, PAOX, FCRL5, IL1RAPL1, C1orf167, PSTPIP1, ALKBH2, ISLR, RAE1, AGBL1, PRSS35, MELTF, GNAZ, PLVAP, OSBPL7, TRIM50, IL17RD, SRGAP3, OSGIN1, NACA, PLXND1, FMN1, TRPM6, CASC3, ASAP2, PVR, VWA8, ARID4B, EGFL6, PLIN1, CDK18, PLXNB2, PHF3, MICAL1, PFKL, PCDH18, RASIP1, CDCA7L, TAF5, SPEN, PPP1R9A, OFD1, CLCN1, IRGC, RAPH1, ZNF75D, LOXL1, LINGO2, UNC5D, HMX1, ERC1, TOP1MT, EIF2AK4, CD101, USP45, SEMG2, UMODL1, ARID4A, CDA, ARSL, MYO15B, TNFAIP2, SHC4, USP15, MRGPRX2, OBSL1, ZEB2, NKD2, TAS2R41, FOXD2, DRD2, GPRASP1, LILRB5, TIGD1, UBP1, OR5H2, NT5C, ERVV-1, SNRNP200, MICALL2, PCSK1, SELENON, GRHL1, ADGRF1, POLR3A, ANO5, TNF, FRAS1, BCAS1, STK4, PRKCSH, KNDC1, TFR2, ENAH, TAS2R1, TAGAP, FANCI, RIMS3, USP17L17, TSNARE1, TIMM23B, EPB41L3, CLIP2, KIF26A, TTC9B, CAND1, DOP1A, GLS2, MCM3, KALRN, ZFP36, USP33, SLC2A4, DSP, GRAMD2A, C1R, TNRC6A, ARB2A, FOXF2, MEX3D, CHRD, KCNC3, GTF2F2, PCM1, FRMD4B, OVCH2, KERA, FDPS, HMBS, CASP8AP2, NBAS, ROM1, SAMD4B, PANK4, ANK3, ARFGEF2, VPS52, OR14C36, CKAP5, NCKAP5, RIPOR3, CRBN, NF1, NACAD, RUSC2, SRC, C4orf50, CEP170B, HOXC5, MYH15, ATP13A2, SLC66A1, ATG7, MYO9B, E2F4, FOXO1, DCAF7, IGSF1, LAMB1, MYEOV, PHACTR3, PMS2, LYST, FOXJ3, ANGPTL3, PDPK1, CARS1, RASA4B, COL6A5, CYP1A2, CELA1, SLC14A2, CACNA1E, NAGS, CLDN15, THAP9, GGT7, VRTN, MAST1, TNXB, SH3TC2, ZP1, L3MBTL3, SCYL3, RFWD3, FMR1, CD96, SPATC1, BMS1, XPC, INTS1, NRN1, SVIL, PLEKHN1, EMILIN3, DHX16, CSTF2T, ZIK1, DNHD1, OR7D2, ADAMTS16, NOLC1, CDK12, DENND1C, MTPN, RGL1, MMUT, NRP1, ERG, MAP3K21, ITPKB, SUZ12, TFCP2, ARSF, TRPM4, SLC6A17, RP1, AP3B1, CCHCR1, NONO, KIRREL1, TOMM70, FOXP1, BBX, OR5D14, EIF2B4, KLK2, OR10X1, ANKRD30A, MAN2C1, NEDD1, BMP2K, USP14, MYLK2, AKNAD1, ANKRD52, SLC26A6, GPR142, FSD2, INTS9, XKR4, LCOR, CIB3, ARID1A, SCN5A, SPTB, RBM14-RBM4, ACAD9, TKFC, STRC, ATP8B2, UBAP2L, MYO6, MPRIP, C1orf159, VPS18, LRFN1, CASQ2, KIF21A, SRRM5, LHCGR, GPRIN3, FAT3, PHLDB1, CD24, FEZF1, NCK2, NFATC1, DLEC1, CCDC30, IZUMO1, PLA2G7, CDK5RAP2, EEF2KMT, ZG16, ASAP3, PLEKHJ1, AHDC1, L3MBTL2, TRIP11, TMOD1, COL6A3, B3GNT4, NYX, KIF2C, TET3, ARID1B, HROB, TLNRD1, GRAMD1C, SHISA3, LRP1, CEP63, EIF4EBP1, NDUFC1, GLB1L3, TMEM127, GML, E4F1, MRPS31, SHISA9, NCOA3, PDE4D, MADD, MCCC1, IDH3G, PPRC1, NES, FOXL1, TRPV2, KIAA0825, KHNYN, FAM86B1, KBTBD8, GARIN6, NLRP13, MTOR, KMT2D, SLU7, PIGA, ABCA4, ANAPC4, GABRA3, SMO, POLR1A, SUGP1, MAX, PCDHA4, ANKIB1, BLOC1S3, GALT, CHRNB2, BIRC6, RXFP2, GFY, MATCAP1, SPRED3, USP17L12, ART1, TECR, AHCTF1, HNRNPM, LRRC38, BLM, ST6GAL1, H1-2, CIB2, KIF26B, MTUS2, KIF14, LZTFL1, GABRA2, SEC24D, NBPF3, SPRED2, MYOF, TEP1, TRAPPC14, FGD4, CC2D1B, PLEKHG4, RGS6, SUDS3, CENPE, SH3BP1, CASKIN2, APOB, SERPING1, ARHGAP33, PRDX1, NKX1-1, DAB2IP, POMGNT1, ANKRD34C, ROBO1, MYRFL, MGST2, HADH, NUDT19, CSMD2, SIAH1, ZMYM3, LRRC30, RIPOR2, TCF7, CLDN25, CRIPTO, PCDHA8, CCDC27, TPM4, INAVA, DGKB, PCDHB3, RAD50, F5, ANKRD44, PCDHGA12, RAD17, CFAP58, TMEM232, NPBWR1, GRSF1, ASXL1, DIABLO, KIAA0753, USP34, AAMDC, TENT4B, CDKAL1, ITGB1BP2, APOBEC4, CRY2, CHRNA5, TCAF2, ARHGAP40, FER1L6, USP17L21, HADHA, ADRA1B, MASP2, SOCS7, IWS1, TMEM145, ZHX2, NOTCH2, PTK7, STK3, PPM1N, GALNT7, PCDH15, CSTF3, RAB27A, FOXR1, HOXB1, CATSPER4, GPR25, OCA2, LAMA4, FREM2, PBRM1, MYT1L, GCM2, INTU, ATP13A1, INF2, ATP6V0B, NFATC2, FGR, KIAA1671, JSRP1, ADD1, PGLS, ERCC6, COL14A1, UFL1, TRIM7, CSRNP3, OBSCN, LRP1B, THAP5, ASTN2, BAD, NDUFB7, HMCN1, FBXO15, NET1, SLC22A25, TNKS2, DHX38, EMILIN1, ULBP3, CDH24, KIAA1217, VPS13C, GFRA2, ABCC4, IGF2BP1, CUX1, RREB1, NAXE, GLB1, MYRF, DDX39B, SCAF11, KL, SLC35B4, STON2, GJD4, NLRP1, CIDEA, FGF2, WDR13, NEUROG1, PGAP4, TRIM37, CARD8, IPO4, MYO18B, WDR36, ZBTB49, TGS1, IL5, UBA6, DEDD, PRMT6, HECTD4, RXFP1, TMEM222, CSNK1G1, SLC12A2, SYNE1, CACNA1H, CCDC185, ESPNL, GIMAP4, DOCK1, NEFH, MAP1B, SVEP1, NOL12, CELSR2, APC, MUC19, CFAP74, NPB, HHIPL2, ELK4, COQ5, KLK10, KLF14, SP8, WDFY4, PPP1CB, HNRNPH3, KLK13, DNAH12, PRKCI, INTS4, ZNF775, ASGR1, DUSP2, ABCF1, SLA2, MOCS3, HNRNPH2, IL12A, GRIA3, HDAC2, DDX53, FHOD1, RBP3, FOXN1, CMYA5, EIF3I, SHROOM2, MYO9A, EDC4, IDH2, TP73, PRDM4, WARS2, CAPN5, RNF207, SPACA9, USP17L10, OBI1, PCDHA1, COL9A2, YPEL5, KCNA5, MICAL2, MROH8, BCL2L12, TRPC3, RNF157, OR4C12, ILF3, SWT1, CDC42EP1, HECTD2, SLC28A3, RNF135, AP2A2, ILDR1, TMPRSS9, PKHD1L1, GCOM1, ANKRD63, PWWP2B, ZMYM5, CEMIP2, KCNK3, LIPC, IFT81, ZKSCAN8, RERE, AFDN, DAPP1, ARID5B, NUP98, SLC22A17, DCHS1, AHNAK, RIOX1, RBM44, MPPED1, JPH3, SERPINI1, RSPH3, DENND4C, OR4A47, WNK3, NFRKB, BCL7B, PSMC3, HOXA1, DHRS7B, WDR81, COL20A1, SFT2D3, PCDHA13, SPRN, EXOC3, BCAS3, LIPE, DISP2, GPR156, GPR158, UST, PCDHA12, PIK3C2B, RPP25, BCR, NKAPD1, TMCO5A, LMNB1, PSPC1, OR56A5, PDCD6IP, ITPR1, SLC52A2, SLC23A3, CD37, CYP2W1, PAPOLB, PKHD1, ERC2, TSSK1B, OTOGL, WASHC5, FDX2, BTAF1, RASGRP3, CNOT12, TCF24, FSIP2, CD2BP2, ZNF615, SAMD4A, KIF21B, MEX3C, LIFR, ZNF432, BSPRY, PCDHA6, RSBN1, TANGO6, DCT, DYRK1A, ADAMTS9, PRKAG3, NBEAL1, CSNK1G2, CDC23, VAMP4, TEX15, PDE8A, WIPF2, ZNF700, SPTBN4, RALGAPA1, NFKBIL1, REC114, SP7, CYP27B1, UNC13C, ABHD4, ANXA9, USP17L22, NALCN, C8orf48, SPHKAP, FOXM1, PCDHA5, GABRP, PTH, WASF1, ZNF780B, CPSF2, INSYN2B, SETD3, USF3, ABL2, LSM1, CA13, AASDH, USP36, DOCK2, WNK2, PXDNL, CORO1A, USP17L5, DMWD
